Paper: PMC11530610 (part 1 of 5)
Gene lists read by software from the paper's tables and supplementary files (Rummagene). Names were converted to human gene symbols, whatever the organism studied; row order is not kept.

Column: mmc3.xlsx-WGCNA-DDI2
Genes (23): AKR7A3 ANGPTL7 DHRS3 DISP3 DNAJC16 DRAXIN EXOSC10 FAAH FBXO44 GRHL3 HEYL IPO13 JUN LRRC71 MICOS10 MTOR MYOM3 OPRD1 PLEKHM2 SRM TMEM51 TNFRSF8 UBIAD1

Column: mmc3.xlsx-WGCNA-RAP1GAP
Genes (23): ADGRB2 CAPZB CCN1 CFAP45 CLCN6 EFHD2 EXTL1 FBXO2 FBXO6 FCN3 LEPROT MAD2L2 MIER1 MIIP MTHFR NBL1 PAQR7 PDIK1L PLPPR4 STK40 TMCO4 TNFRSF1B ZCCHC17

Column: mmc3.xlsx-WGCNA-IL22RA1
Genes (23): AGTRAP CASP9 CIMIP5 CLCNKB CTSK EIF4G3 EPB41 GPATCH4 KAZN MCL1 MFN2 MUL1 NPPA PCSK9 PDPN PLA2G2D PLA2G5 PTPRU RAP1A RRAGC SH3GLB1 TRIM63 ZBTB8B

Column: mmc3.xlsx-WGCNA-NIPAL3
Genes (23): AGMAT ANGPTL3 AUNIP BTG2 CDA DRC1 EPHA2 FAM167B FBLIM1 FNDC5 GJB5 HPCA KIAA2013 KIRREL1 MSTO1 NBPF3 PLOD1 ROCK2 SRSF10 SVBP UQCRHL ZBTB17 ZNF672

Column: mmc3.xlsx-WGCNA-RCAN3
Genes (23): AMPD1 ATF3 C1QA CROCC DLGAP3 FHAD1 GJB4 HAO2 HSPB7 LDLRAP1 MFAP2 MTFR1L OLFML2B PRKD3 RABGGTB RBBP4 RMDN2 SPEN SRARP STMN1 TEKT4 UBQLN4 VPS13D

Column: mmc3.xlsx-WGCNA-CRYBG2
Genes (23): ARHGEF10L ARHGEF19 ARID1A ATL2 C1QC CEP85 CTRC FOSL2 GJB3 GNG5 HJV HMGN2 IFFO2 MATN3 MOGS PDZK1 PRDM2 SDHB SLC66A1 SMG5 TEKT2 VWA3B ZMYM4

Column: mmc3.xlsx-WGCNA-SYTL1
Genes (23): AGBL4 C1QB CASQ1 CELA2B DNPEP EGR4 FAM43B FAP FBXO42 GALE LAMTOR5 LURAP1 MAP3K19 NDC1 NR1I3 PLA2G2C RCC1 SMPD4 SZRD1 TANK UBR4 WASF2 ZMYM1

Column: mmc3.xlsx-WGCNA-GPR3
Genes (23): AGPS C4BPA CNKSR1 COL3A1 CRBN CYP4B1 DGKD DUSP2 ELAVL4 KDM1A KIF17 LDLRAD2 LRP8 NBPF1 NECAP2 PHACTR4 RAB42 SEC22B SLC25A34 TNNI1 TUBA4B UBXN10 USP1

Column: mmc3.xlsx-WGCNA-SMPDL3B
Genes (23): ACTA1 ATP13A2 BRPF1 BSND CDHR4 CLCNKA CNR2 COL5A2 DUSP19 IQCC LRRC40 NR4A2 PADI2 SCAP SH2D5 SLC30A10 SRGAP2B TCEANC2 TRNAU1AP TTC22 WNT4 ZBTB40 ZDHHC18

Column: mmc3.xlsx-WGCNA-TMEM39B
Genes (23): ACTN2 AK2 ALDH4A1 ANKRD13C BHLHE40 CD164L2 CDC7 CLCA2 COLEC11 DHX30 DNAJC6 EPHA8 FAM131C HSPG2 IGSF21 LUZP1 MLPH NKIRAS1 PUM1 RUNX3 SERPINE2 ZMYND10 ZNF687

Column: mmc3.xlsx-WGCNA-KIAA1522
Genes (23): ACADM APOB ATRIP CD52 CLCA4 CLIC4 CLSPN COL6A3 CPLANE2 CSRNP1 DNAH12 ELOA ERICH3 KLHDC7A MRTO4 MTF2 OAZ3 P4HTM PEF1 PTPN23 RPL11 TRIM54 XKR8

Column: mmc3.xlsx-WGCNA-PHC2
Genes (23): AKR7A2 CCDC18 DENND6A DNALI1 EMC1 HTR6 KHK KPNA6 MACO1 NEB NHLH2 PITHD1 PKN2 RFTN1 S100A13 SLC26A1 SLC6A17 SNTN TENT5B TIPARP TXLNA USP19 ZNF683

Column: mmc3.xlsx-WGCNA-KIAA0319L
Genes (23): AGO1 CDCA8 CELF3 COL8A1 CXCL8 DDOST EVA1B EYA3 FAM110D FGR GATAD2B GCKR IP6K1 KLHL41 MBNL1 OTUD3 PLA2G2F PNRC2 SASS6 TCOF1 VTCN1 ZBBX ZNF644

Column: mmc3.xlsx-WGCNA-C1orf216
Genes (23): ABCG5 BNIPL CCDC24 CEP120 CHRNA1 CHRNB2 CXCL3 DR1 DRC9 GPSM2 HP1BP3 IFRD2 JTB LRRC15 MAT2B PLA2G2A SRRM1 THEMIS2 TMEM200B TRAPPC3 TRNP1 VWA5B1 ZFP69B

Column: mmc3.xlsx-WGCNA-MFSD2A
Genes (23): ABCG8 BAP1 CAMK2N1 CFAP99 CXCL2 DMAP1 ENPEP FAM13B LYPLA2 MAP3K6 MTF1 PPARD PTAFR S100A5 SCMH1 SDC3 SLC26A9 SLC30A7 SYF2 TTF2 TTN UBAP2L USP48

Column: mmc3.xlsx-WGCNA-ZMPSTE24
Genes (23): ABCF3 ADAMTS12 AREG CAP1 CAV3 CDC42 CREBRF CUL7 FABP3 HMGCL LAPTM5 LRIF1 NAT8 PBXIP1 PINK1 PROX1 RNF220 S100A2 TMEM50A TRAPPC12 TTC29 YBX1 YTHDF2

Column: mmc3.xlsx-WGCNA-COL9A2
Genes (23): AARS2 ARPP21 CAPZA1 ECE1 EGR1 ERMAP FKBP1B FOXJ3 GPN2 HDAC1 HECTD3 LETM1 MARCO MATN1 OGFRL1 PGBD5 POGK RAI14 ROPN1L S100A14 SH3BGRL3 SPOCD1 TEX46

Column: mmc3.xlsx-WGCNA-CTPS1
Genes (23): AHDC1 ALPL ATG5 BSDC1 CAPSL CRABP2 FUCA1 GPATCH3 GPX8 HBEGF IPO9 IRAK1BP1 KLHL27 LCK MXD4 NKAIN1 PROC PTRHD1 RSBN1 SLC2A1 TRIM67 XIRP1 ZNF691

Column: mmc3.xlsx-WGCNA-TMEM125
Genes (23): ABRAXAS1 ACMSD CDC20 CDC20B CEBPZOS CSF3R DUSP1 EFCAB14 EPHB2 F2R HHATL INTS1 LCA5 NUDC PCP4L1 PPP1R8 RGS7 RSRP1 SYNC TINAGL1 TRIM33 UROD YOD1

Column: mmc3.xlsx-WGCNA-C1orf210
Genes (23): CALM2 CDKN1A COL16A1 CZIB DNAH14 FAM81B HTR1D INAVA KDF1 KIF2C KPNA5 LRRC2 MAFK MYT1L NRAS RHD RNF11 RPA2 SMAP2 TMEM63B UPP2 VCAN ZSCAN20

Column: mmc3.xlsx-WGCNA-PTPRF
Genes (23): ACYP2 CHSY3 COL8A2 DNAJC8 EFR3B ETNK2 GJA4 GOPC IFNLR1 IQCE LBR MYL3 NCOA7 OSBPL9 PAFAH2 PATJ PRKAR1B SIKE1 SLC19A3 TAL1 TMEM222 ZNF474 ZSWIM5

Column: mmc3.xlsx-WGCNA-TESK2
Genes (23): CCSAP CIMIP2C DGUOK DOCK7 GDAP2 GRIK3 IL6 LSMEM2 MAD1L1 MEAF6 MECR NASP RAB7B SHISAL2A STMND1 STPG1 STX7 TAF12 TGFBI UBXN11 UGT1A1 ZFYVE9 ZNF316

Column: mmc3.xlsx-WGCNA-TSPAN1
Genes (23): AGXT AIRIM CC2D1B CERS2 CNNM4 DPYSL5 DRC5 EGR3 FBXO30 FUBP1 GNL2 IFI44L NCMAP PDGFRB PIGR PIGV RAD54L SERINC2 SNRNP40 SNX8 TNNC1 URB2 ZNF282

Column: mmc3.xlsx-WGCNA-TTC39A
Genes (23): ANKRD39 ATP2B2 CEBPD EIF3B EIF3I FHL3 FSAF1 IFI44 KCNK12 LAMB3 LMOD3 QKI RHCE RPAP2 RSPH4A RSPO1 SLC4A2 SPARC STIL STX12 TSLIG1 UHMK1 ZYG11B

Column: mmc3.xlsx-WGCNA-EPS15
Genes (23): ATG4C C6orf118 CAPN8 CDKN2C CYP8B1 DPY19L1 EPHA10 FRRS1 GBP3 HPCAL4 KBTBD12 KLF10 LEPROTL1 LIPT1 MAN1C1 MARCKSL1 PRSS35 SFTPB SMIM12 SRSF4 TADA1 TTYH3 ZNF124

Column: mmc3.xlsx-WGCNA-RAB3B
Genes (23): ABHD11 AMER3 ARC C4orf54 C7orf57 DCTN6 GBP1 GNG12 HCRTR1 LAMA4 MALL MANEAL NUDCD3 ORC1 PSMB2 RBM15 SELENON SLC38A3 SMC6 TSSK3 WNT3A ZFP69 ZNF281

Column: mmc3.xlsx-WGCNA-YIPF1
Genes (23): ANAPC1 CAMSAP2 CEPT1 COL10A1 DIO1 FPGT GBP4 GEN1 HYAL1 KCNQ4 KHDRBS1 LIMK1 MRPS15 NFIL3 PITX2 RIMS3 RP1 SCN3A SLC30A2 SLC33A2 SNAPC4 TMEM54 TRIM17

Column: mmc3.xlsx-WGCNA-DHCR24
Genes (23): CALHM5 CCDC28B DHDDS EHMT1 FAM110C GBP5 GLYCTK JAK2 MEMO1 MYOZ2 MZT2B NCDN NR4A3 P3H1 PDE4B POR PPP1R15B PPP1R42 RHOC RIMKLA SCN2A SSX2IP YRDC

Column: mmc3.xlsx-WGCNA-OMA1
Genes (23): BCL10 CLDN19 DCDC2B DEPDC1 DNAI1 FBH1 HIPK1 IMPDH1 ITIH1 KLF4 LRRC8C MAP7D1 MSH6 MYOT PTPRN RBBP5 SF3A3 SFN TIE1 TMEM200A TPRN UBE2F VSNL1

Column: mmc3.xlsx-WGCNA-TACSTD2
Genes (23): CAMK2A CIMIP2B DPH2 EVI5 F3 GFI1 HIGD1A ITIH3 KLF6 LSM10 NOTCH2 NUCKS1 PNPT1 PUF60 SCG2 SLC6A9 SLC9A1 THBS2 TMEM234 TTC7A UTP11 ZNF25 ZSWIM8

Column: mmc3.xlsx-WGCNA-GADD45A
Genes (23): APOBEC2 BCL11A CFAP77 CREM DIPK1A DPYD FAM229A INHBA ITIH4 KRABD1 MYCBP OPLAH OSCP1 PALMD PCGF5 PLK3 POLR3GL PPRC1 SLC6A20 TRABD2B UTP25 WDTC1 XPO1

Column: mmc3.xlsx-WGCNA-PIGK
Genes (23): ANGEL2 ARMC3 BSN BTBD19 C1orf122 COL11A1 COL1A2 DNASE1L3 EGR2 FAM161A GCLM HECTD2 IFI6 MLIP NDUFS5 NOL6 NOTCH2NLA PHRF1 QRICH1 S100PBP SPATA6 TGFA VCAM1

Column: mmc3.xlsx-WGCNA-USP33
Genes (23): ABHD14A ARHGAP29 AZIN2 C1orf54 C8orf48 ENKUR FAM76A HIVEP3 INPP5B ITPRIP ITPRIPL1 NAT10 NR1I2 NRDC RAB11FIP2 RAB11FIP5 RRP15 TAGLN3 TMEM167B TOE1 TRDN VAV2 VAV3

Column: mmc3.xlsx-WGCNA-MIGA1
Genes (23): ABCD3 CSMD2 DUSP5 DYDC2 GMEB1 KCNA3 MACF1 MADD MMACHC NEURL3 PEX5L PLEKHA1 PODN PPP1R26 PSRC1 RAB3GAP2 RPRD2 STIMATE SULF1 TXLNB UROC1 ZC3H8 ZMYND12

Column: mmc3.xlsx-WGCNA-SAMD13
Genes (23): AMIGO1 APOLD1 BROX CD53 CFAP43 ENAM IL36R MSC MYOM2 PITPNM1 PPCS PPIE PTP4A2 RABL6 SELENOK SLC1A7 SLC25A22 SNX27 TF TLCD4 TMEM69 VMA22 ZMYM6

Column: mmc3.xlsx-WGCNA-DNASE2B
Genes (23): ABCA2 ASPN ATN1 CA3 CFAP46 DENND2D EDAR EEFSEC FASTKD1 GLIS1 HGFAC KCND3 MOB3C PGAP2 PPIH RAB13 RAB3C RLF RND1 SFPQ SLC71A1 TP53BP2 ZBTB8A

Column: mmc3.xlsx-WGCNA-CTBS
Genes (23): ABRA ADAR ALB ARFIP2 C1orf50 CHI3L2 DCLRE1B EBNA1BP2 FBXO28 FOXD2 LRRC10B MAN1B1 NR4A1 PCSK1 PDK1 PLPP3 RAB43 RNF19B STEAP3 STXBP3 SVEP1 TFAP2E TMEM117

Column: mmc3.xlsx-WGCNA-LPAR3
Genes (23): ADCY6 ADH4 AGO4 ASH1L C1orf162 CDCA7 CFAP54 CLCC1 COL5A1 DAB1 ELOVL1 FOS KCTD16 KLHL38 MED21 MPL NELFB RNF7 RUMY2 SDE2 SLC5A9 TFCP2L1 TRIM62

Column: mmc3.xlsx-WGCNA-KYAT3
Genes (23): ADH6 AGO3 AK7 ANKRD52 B4GALT2 BEND5 CAVIN4 CTTNBP2NL GPR39 LIN9 LRRC32 MED8 MISO1 NFIA NSG2 PMF1 RASD1 SRGAP2C STK38L TMIGD3 TYSND1 WDR75 ZNF362

Column: mmc3.xlsx-WGCNA-RBMXL1
Genes (23): ADH1A ADORA3 CPLX2 CTNNA3 DHX37 DNAH3 DUSP23 ERI3 GALNT5 ITM2C KANK4 MNMIP1 MOV10 PPP1R12A RRP12 RUMY3 SLC33A1 SOCS3 SZT2 THRAP3 THY1 TXNDC12 ZNF678

Column: mmc3.xlsx-WGCNA-TMED5
Genes (23): ADH1B ATP6V0B BOK COA7 DRC7 GADD45B GOLGA3 INKA2 ITGB6 KITLG MAGI3 MMP19 MYOZ1 NRSN1 NUP133 PARL PDCD11 PEA15 ROR1 RUMY4 SNIP1 TMEM53 ZC3H12A

Column: mmc3.xlsx-WGCNA-AGL
Genes (23): ABCB10 AKR1A1 AP4B1 BMP8A CACHD1 CPT2 DEDD EIF4G1 EVX2 GRM4 HCFC2 JUNB MTTP POU3F1 PTPN22 PWWP2B RAD18 RPS8 SYNPO2L TMEM119 TPPP3 TXNIP ZNF219

Column: mmc3.xlsx-WGCNA-SLC35A3
Genes (23): ACOT11 ANKRD1 BMP8B CD2 EIF2B3 ETNPPL EXOC8 HDAC11 HOXD13 HYDIN IER2 KCNK17 KHNYN LEPR MAN1A2 PDE4DIP POSTN POU2F1 RHBDL2 RNF168 SACS TUBGCP2 TUT4

Column: mmc3.xlsx-WGCNA-ZNF697
Genes (23): ACAA1 AKIRIN1 ANKRD2 ANXA10 ATP5ME CD101 CEP170B CYB5R5 DEAF1 DNAAF1 FAM151A HOXD12 LHFPL6 PI4KB PRDX1 SEC23A SGIP1 SHISA4 SPRTN TPM3 TRIT1 TTBK1 ZFP36

Column: mmc3.xlsx-WGCNA-BCL9
Genes (23): ARFGAP2 BNIP2 BRF1 CKS1B DIRAS3 EGLN1 FLAD1 FOSB HOXD11 KDM5B KLKB1 MROH7 MTHFD2L NALCN NRAP PABPC4 PPT1 TEKT1 TENT5C TMEM151B UQCRH USP24 ZNF620

Column: mmc3.xlsx-WGCNA-ANP32E
Genes (22): ADAM15 ARID4B ATPAF1 C6 CFAP52 EFNA3 HOXD10 ITGBL1 JAK1 MRPS18C OXCT2 PARS2 POMGNT2 PPP1R15A RIPPLY2 RPAP1 SSRP1 TNNI2 TRAF4 WLS ZBED6 ZNF684

Column: mmc3.xlsx-WGCNA-CGN
Genes (23): ARLN CHML CLN6 CMPK1 COL4A1 CRHBP DRC11 ETV3 FCGR1A GABRR1 GMPPB GRK2 HOOK1 LIF LLGL2 LRRC46 MEX3A MYCL NENF RPE65 SLC35D1 SLFNL1 TNNT3

Column: mmc3.xlsx-WGCNA-RORC
Genes (22): AFMID ANAPC10 CEP97 CNST COL4A2 CTSS DDX23 DMGDH EXO5 FOXO6 GPATCH2 KTI12 L1TD1 MAB21L4 MAFF POLG POU3F2 PRR29 PTGER3 RAPSN RHBG USF1

Column: mmc3.xlsx-WGCNA-CREB3L4
Genes (22): ACTN3 BHMT BTF3L4 CCDC30 CIP2A CLN5 DNAI2 FBXW9 IL17RE IQGAP3 LTBP2 MAN2A2 NEGR1 NFYC NIT1 NKAIN2 SERBP1 TIPE2 TMEM131L TTLL7 WDR26 ZNF670

Column: mmc3.xlsx-WGCNA-SEMA4A
Genes (22): ACOT12 AXIN1 CITED4 DGKB ENAH FAM110A FBN1 FOXJ1 IQCB1 LPCAT1 MAGOH NEXN NUF2 S100A9 SLN ST6GALNAC3 SYDE2 TMEM269 TMEM40 UNC45A USP21 ZNF669

Column: mmc3.xlsx-WGCNA-TMEM79
Genes (22): ADGRL4 BTBD8 CAPN15 CATSPERD CDHR2 CFAP144 DDN DNAJB4 EDN2 ENTPD6 HEATR1 IFT25 ITGA11 ITGB5 ITPRID1 KIF14 PPOX PUM2 S100A12 SHLD3 TBL3 WNT7A

Column: mmc3.xlsx-WGCNA-GLMP
Genes (22): AHCTF1 ASB4 ATF6 CFAP57 DNAAF3 GBP2 GIPC2 INKA1 KDM4A KIF21B LRRC42 MBD4 NECAB3 RAB10 RPS23 S100A8 SLC22A7 STAC3 TRAF7 UACA UNKL WDR47

Column: mmc3.xlsx-WGCNA-TAGLN2
Genes (22): ACAN ADGRL2 ARG1 CCDC121 CLCN7 CREG1 GRM8 HPDL IL17D IL6R LRIG2 LRRC8B MRPL37 PARP3 PKP1 RBBP8NL RNASEH1 SPEF1 SRP19 ST3GAL3 TOPBP1 TRAP1

Column: mmc3.xlsx-WGCNA-NECTIN4
Genes (22): ARTN CCDC163 CDH11 CFAP61 CPA5 CSTA ITGB3BP KIDINS220 LMO4 LRRC8D MYH6 PHGDH SFT2D2 SPAST TTC24 U2SURP UBE2T UQCRQ USP25 VNN1 ZNF598 ZNF668

Column: mmc3.xlsx-WGCNA-ADORA1
Genes (22): ALDH8A1 ARMH1 ASAP2 BOLA1 C21orf91 ECSCR FNBP1L FOXC2 GBP6 GPBP1L1 GPR87 KATNB1 LRRC74B MYH7 RPF1 SH2D2A SLC18A1 SLC30A6 SMC4 TMEM183A TMEM81 TSC2

Column: mmc3.xlsx-WGCNA-SLC45A3
Genes (22): BEST4 CFAP47 CLUH COL1A1 EIF4EBP3 FCRL5 KLF11 MGRN1 NUAK2 PIK3R3 RPL3L S1PR1 SELENOF SF3B4 SLC22A1 SLC30A1 ST18 STK26 TGFBR3 TP63 TRA2B YIPF4

Column: mmc3.xlsx-WGCNA-C1orf116
Genes (22): AKNAD1 APH1A BCAR3 C1orf35 CLDN1 CLVS1 FCRL3 GTF2B KLHDC8A MYBBP1A NDUFA2 NOTCH3 PLG POMGNT1 PTCH2 RAP2C RIBC1 SRL STRN TAOK2 TFRC WDR35

Column: mmc3.xlsx-WGCNA-CD46
Genes (21): AGMO ATP11C CLDN16 CNN3 DIAPH1 FCRL2 GDAP1 GPATCH11 GSTM2 LRPAP1 LRRC41 MUTYH MYL11 NCOA1 PELP1 PRND RPL5 RUMY1 SETDB1 TBC1D10B TRIM11

Column: mmc3.xlsx-WGCNA-KCTD3
Genes (21): ASXL2 C1orf56 CCDC17 CEP135 CSF1 DNTTIP2 EIF2AK2 FBRS FCRL1 FOXS1 MED7 MTM1 MUC4 NPC1L1 NSUN4 PFAS RALYL SNX7 SRGAP2 TAF1B TRIM72

Column: mmc3.xlsx-WGCNA-C1orf115
Genes (20): ABCB4 ALG14 BAALC BIRC6 CD1D CEBPZ DOK7 ELAC2 FBXL19 HPCAL1 JARID2 MAST2 MLLT11 MYLK3 NGF NTNG1 PFKFB2 SCLT1 SULF2 TEX38

Column: mmc3.xlsx-WGCNA-MIA3
Genes (20): CD1A CYP4X1 DOK5 HEATR5B KCNK9 MAP4K3 MKNK1 NEK2 NSG1 PON1 PRIMPOL PSMD4 RTCA SETD1A SMTNL2 SORT1 TAPBP UBTF UCN WDR3

Column: mmc3.xlsx-WGCNA-KCNF1
Genes (20): C2CD4D CD1C CXCL6 CYP4Z1 DPH5 DTL EIF2B4 GJA5 IGFBPL1 LRPPRC MYH3 PDZK1IP1 PON3 SKP2 SOS1 SUSD2 SYPL2 XYLT2 ZBTB9 ZNF646

Column: mmc3.xlsx-WGCNA-GREB1
Genes (20): CACNG1 CD1E CENPF CXCL1 CYP3A7 ECHDC2 EDC4 EML4 FAF1 FTSJ3 GSTM4 HENMT1 ITPR3 LPAR4 MTMR11 PREPL RNF183 S100A11 ZBTB35 ZNF513

Column: mmc3.xlsx-WGCNA-GAREM2
Genes (20): AIDA BMP3 CYP3A4 DHX38 FAM163B FBXO11 GSTM5 HNRNPLL MNDA PIGF PLEKHO1 PMVK POLR3G PPP1R27 PRPF38A SCP2 SLC38A12 SRPX2 TAF13 TRAM2

Column: mmc3.xlsx-WGCNA-ERLEC1
Genes (20): AKR1B10 BCAR1 BGN CELSR2 CHMP6 DBH ECM1 EFNA4 GPX7 GSTM3 HMGN3 HSD17B13 MSH2 MYADML2 PYHIN1 SLF1 SOCS5 TLR5 TMEM59 VRK2

Column: mmc3.xlsx-WGCNA-OTX1
Genes (19): B3GNT2 CCDC187 DEK DPM3 FGL1 FOXN2 GOLPH3L IFI16 MYOM1 NUDT7 PRSS12 PSMA5 REL SLC16A4 SLC38A10 SMIM8 SUSD4 TTC4 ZYG11A

Column: mmc3.xlsx-WGCNA-VPS54
Genes (19): AIM2 CCNI2 CIMAP2 DRAM2 EHBP1 EXO1 FAM229B JSRP1 LAMTOR2 LCN15 LDLRAD1 NAT2 OGFOD3 PPP4R3B PROK1 PRUNE1 USP34 ZC3H18 ZKSCAN4

Column: mmc3.xlsx-WGCNA-AFTPH
Genes (19): AAK1 CYP7A1 FCRL6 FN3K GOLGA7B KCNA2 MYSM1 NMRK2 NRG2 PAPOLG PIEZO1 RAB25 SERTAD2 SRPK1 SSBP3 TDRKH TMEM242 WDR77 ZNF695

Column: mmc3.xlsx-WGCNA-GFPT1
Genes (19): ACTR2 ALMS1 ATP5PB CASP8AP2 DPH1 EFCAB7 FAT2 FBXL18 NAGK NAXE PSD PTBP1 RYR1 S100A6 SLAMF8 SOX11 TMEM61 TTPA WNT2B

Column: mmc3.xlsx-WGCNA-GMCL1
Genes (19): AK4 ALDOB BCAS2 CKM EXOC6B GABRP IGSF8 INA MINK1 MMS22L OLFML3 PMS2 PRKAA2 RRM2 S100A4 SLAMF6 TCF3 TET3 TMEM150A

Column: mmc3.xlsx-WGCNA-MCEE
Genes (19): AMBP AP3D1 C11orf16 CD84 CEP57L1 DENND2C DLK2 DUSP11 F11R FYB2 IL12RB2 KCNA7 MAPK7 POLR1A RMND5A S100A3 SLC66A3 USP42 WARS2

Column: mmc3.xlsx-WGCNA-STAMBP
Genes (19): C8G CALCA FGGY FKBP9 GIT1 HRC KLHDC9 LMNB2 MOB1A PIAS3 POLR1B S100A16 SACK1B SLAMF1 SNRNP200 SRSF11 TSPAN2 WDCP ZUP1

Column: mmc3.xlsx-WGCNA-EVA1A
Genes (19): ATXN7L3 BIN1 CASQ2 CCN6 CD48 CENPO CTH CYP2J2 ITIH2 KCNC1 MYBPC2 NDUFS2 NHSL1 NPR1 PSMA2 RBM8A RTKN THOP1 TMEM131

Column: mmc3.xlsx-WGCNA-RNF103
Genes (19): A1CF ANKRD35 C1orf87 CHRM4 CYP2W1 DNMT3A EFTUD2 MRPS21 NCLN PCGF1 R3HDM1 RBAK SHE SLAMF7 TGFBRAP1 TMEM9 TNNT1 TYW1 ZRANB2

Column: mmc3.xlsx-WGCNA-EIF2AK3
Genes (19): AUP1 CENPA DDX42 DOHH GCC2 HKDC1 LAD1 LIX1L LY9 MACC1 MYLK2 POM121 SCNM1 TDRD10 TM2D1 TMEM151A TYW3 UBXN4 ZNF12

Column: mmc3.xlsx-WGCNA-CNNM3
Genes (19): ARHGEF2 C1GALT1 CAD CD244 COG1 CYP3A5 EIF4H FOXD3 HTRA2 MFSD12 MSH4 OIT3 PSMB4 RAB39A RANBP2 RNPEP SPOPL SV2A TNNC2

Column: mmc3.xlsx-WGCNA-AFF3
Genes (19): ALG6 ARHGAP30 BCL2L11 C2orf68 CA14 CASTOR2 CHAF1A CYB5R1 DRD2 HRNR LMNA MAT1A MYO18B NUP42 ORC4 PRKACB SVOPL TMEM94 YPEL5

Column: mmc3.xlsx-WGCNA-SLC9A2
Genes (19): ATP6V0A4 CASKIN2 CCT3 DDX25 FCER1G FLG HDGFL2 IRF6 MRPS5 PGM1 PLEKHA8 PRPF40A PTPN4 RBP4 SEM1 SMPX SPATA1 STON1 TARS2

Column: mmc3.xlsx-WGCNA-TMEM87B
Genes (18): ADAMTSL4 ARPC1A BCAN CERS6 CHAC2 COA1 CYP2C8 EXOC7 FCGR2A KCNH3 LONP1 MAP3K2 MCOLN3 RAVER2 SEPTIN10 SNAPIN TAF1A TMEM213

Column: mmc3.xlsx-WGCNA-PSD4
Genes (18): AOC1 ATP5MF C1orf52 ENSA EPHX1 FCGR3A FIGNL1 GTF2F1 HOGA1 ILF2 INSL5 ISG20L2 KIF5A LBX2 PPIG SAP130 SOWAHC UBE2O

Column: mmc3.xlsx-WGCNA-SLC35F5
Genes (18): ABCC2 ACTR3 COQ8A DDAH1 DEFB1 FAAP100 FCGR3B IMMT KHSRP LRRC7 MGAT4C NTRK1 RHBDD2 RIF1 RPS27 TMEM225B UBR3 VPS72

Column: mmc3.xlsx-WGCNA-RAB6C
Genes (18): ASCL1 CDC42BPA COL24A1 DCAF17 DDX18 FCGR2B FMC1 HABP2 HGS HNRNPM INSRR KRCC1 LRRIQ3 LTAP1 PIP5K1A PTPN12 SOX7 SP3

Column: mmc3.xlsx-WGCNA-RAB6D
Genes (18): ARF1 ATG9A C12orf42 CRYZ CYP2E1 FCRLA HAX1 HR MIER2 NDUFB2 ODF2L PEAR1 PHTF2 SCRN3 SMARCA4 THNSL2 TMEM185B TUFT1

Column: mmc3.xlsx-WGCNA-TMEM163
Genes (18): ATF2 ATP8B2 ERCC3 HPX HS2ST1 MRPL55 MRPL9 MTERF1 NCAPH NRG1 PIGM PRKCSH REXO1 SH2D1B SLC44A5 SVOP TRIP12 ZNF746

Column: mmc3.xlsx-WGCNA-ACVR2A
Genes (18): CPA6 CREG2 GIGYF2 GNA11 GPA33 GPR12 GUK1 LNPK NACC1 PRAG1 RAB3GAP1 SAA2 SHC1 ST6GALNAC5 STRIP2 TSTD1 UBE2Q1 ZNF326

Column: mmc3.xlsx-WGCNA-KIF5C
Genes (18): ADAMTS4 AGAP1 AK5 CD247 CEP41 CLDN23 HFM1 KCNN3 MAP4K4 NKX2-1 PIP5K1C PKN1 RBM43 SAA1 SLC50A1 TBCE TG ZC3H15

Column: mmc3.xlsx-WGCNA-STAM2
Genes (18): ACVR1 C1orf146 COL22A1 CUL3 DPP9 EDEM1 ERCC2 IL1R1 LYST MFHAS1 NUP205 PTGFR PYGO2 RCSD1 SLC1A2 UAP1 YY1AP1 ZDHHC22

Column: mmc3.xlsx-WGCNA-GALNT3
Genes (18): AGFG1 ARPC4 CCDC138 CD302 DAP3 F2 FBXO46 GLMN GPR25 KCNK10 KDM4B MCOLN2 MTR NEIL2 RGS5 TBC1D2 ZBTB7B ZC3HAV1

Column: mmc3.xlsx-WGCNA-PHOSPHO2
Genes (18): ABCA4 BUB1 CLIC3 DISP2 FAM78B FDFT1 GON4L GPC1 MLLT1 MTX1 OPN3 PLEKHA3 PTPN7 STRN4 TATDN2 THRSP TRPV6 ZNHIT6

Column: mmc3.xlsx-WGCNA-TLK1
Genes (18): BCO2 CALML3 CAPN7 CHI3L1 DCAF6 EPHX4 EVI5L FDPS ITPRID2 MERTK PRKDC RBIS SCAF1 SCG3 SH3BP5L SLC44A3 SSR2 VGLL4

Column: mmc3.xlsx-WGCNA-DNAJC10
Genes (18): ANKRD28 APOA1 CHIT1 CNGB1 EIPR1 GATA3 ILF3 MEF2D MYBL1 NCKAP1 NUP62 RPL30 RUSC1 RWDD3 SETSIP TBX19 TOP2B TTL

Column: mmc3.xlsx-WGCNA-TMEFF2
Genes (18): ADAM17 ANXA8L1 AZI2 C8orf76 CDC14A CSPP1 DNM2 EPN1 IGFN1 ITGAV LAX1 MRPL24 PTBP2 SLC20A1 SLC6A12 SYT11 TBC1D5 TUBB3

Column: mmc3.xlsx-WGCNA-SLC39A10
Genes (18): ARHGEF11 CKAP2L CLASP2 E2F5 GPR88 HAPLN2 HS1BP3 MFSD6 NAV1 SEZ6 SLC6A13 TMCC2 TMPPE TNPO2 TRMT13 TZMP1 ZNF488 ZNF787

Column: mmc3.xlsx-WGCNA-ACSL3
Genes (18): ANXA8 ATAD2B EXTL2 GOLGA4 IKBKE KLHL12 LRRC39 MCM6 NES NFX1 OTUD6B PFDN2 PZP RFX1 RUNDC3A TRIM28 VILL ZFAND2B

Column: mmc3.xlsx-WGCNA-C2orf72
Genes (18): ADIPOR1 CA10 DBT DKK1 EEIG2 GMPPA GPD1 HDGF HNMT ITSN2 OXSR1 PLCD1 PRPF6 RASSF5 RBM12B UBAP2 UFC1 WIZ

Column: mmc3.xlsx-WGCNA-ANO7
Genes (17): ACVR2B ADCYAP1 APBA1 BLACAT1 CYB561D1 DTNB IL10 MYO9B NOS1AP OBSL1 PLA2R1 PRCC RNPC3 SACM1L TAB1 TMEM67 TMT1B

Column: mmc3.xlsx-WGCNA-SETMAR
Genes (18): AHCYL1 AMY2B CADM3 CD34 CDHR1 CELF4 CIC GRB14 HADHA IL24 LAMB2 NMRK1 RAD54B RANGAP1 SLC39A5 SPATA46 STK11IP ZNF619

Column: mmc3.xlsx-WGCNA-CAMK1
Genes (18): ACKR1 AVPI1 DMWD EXOSC7 FCMR INHBC INTS8 KLHDC8B MGST3 OTUD5 PLXNA2 PRMT6 SLC35D2 SPC25 STRIP1 SYT4 TMEM214 WDFY1

Column: mmc3.xlsx-WGCNA-RAB5A
Genes (18): AP2A1 CCDC22 CCNE2 CD55 CGREF1 COL17A1 FCER1A G0S2 GRP INHBE ITGA6 LIMD1 OVGP1 PBRM1 PRPF38B RHBDD1 TMCO1 TMEM141

Column: mmc3.xlsx-WGCNA-STT3B
Genes (17): AMDHD1 ATP1A2 ATXN7L2 CCDC12 COMMD3 COPS7B CR2 DDX20 FSD1 GULP1 HSD11B1 MPC2 NEK4 PPP6R1 PREB SPMIP5 UBR5

Column: mmc3.xlsx-WGCNA-CMTM6
Genes (17): ATP1A4 CR1 DIS3L2 DMBT1 ELAVL3 GPR61 HAL MTBP PTMA SETD2 SNX17 ST7L TASOR TIPRL TRAF5 ZNF32 ZNF324B

Column: mmc3.xlsx-WGCNA-PDCD6IP
Genes (17): ANAPC16 APPL1 GNAI3 HJURP ILKAP MAST1 NR1H4 PPM1G PPM1J RD3 RNF123 SYT8 TIMM17A TMEM65 TRAF3IP3 VANGL2 ZNF324

Column: mmc3.xlsx-WGCNA-VIPR1
Genes (17): AMPD2 B4GALT3 CACNA1A FAM177B HYAL2 KRTCAP3 MAVS MUC15 NDUFA10 NDUFB8 PAH PHF20L1 RABIF SPATA17 TAFA3 TMF1 TRPM8

Column: mmc3.xlsx-WGCNA-SEC22C
Genes (17): AGO2 APLP1 BABAM2 CAPN10 CPB2 DCAF1 DLGAP4 ERFE FAM204A IARS2 MIXL1 MPZ PHTF1 PPP4R2 PRRG4 SNRPE UBL4B

Column: mmc3.xlsx-WGCNA-NCKIPSD
Genes (17): CGGBP1 DDR2 DLL3 F7 HES6 HLX KCNC4 KMO LAMA5 NSMCE4A PLEKHH2 PTK2 SCGB1A1 SEPTIN2 SOX13 SYT6 TWF2

Column: mmc3.xlsx-WGCNA-NT5DC2
Genes (17): ATP1A3 CIMAP3 DCP1A EEF1AKMT2 HHIPL2 MAB21L3 MTERF4 NLRP3 PBX1 PIK3C2B PRKCE PSIP1 SLC10A1 STK25 SYT12 ZDHHC8 ZNF654

Column: mmc3.xlsx-WGCNA-PRKCD
Genes (17): ATG4B BCL2L15 C3orf38 CD58 CMPK2 EIF2D FOLR1 GPR75 HAUS6 LRIG1 MED15 OXTR PARP1 RXRG SERPINA1 SYNGR4 ZNF511

Column: mmc3.xlsx-WGCNA-CACNA1D
Genes (17): ARL13B CPT1C CRYBG3 CSDE1 FANCD2 IGSF3 ING5 KIF24 OBSCN P2RY2 PACC1 PPIL2 PSMA1 PUS10 RSAD2 SERPINA4 UCK2

Column: mmc3.xlsx-WGCNA-CHDH
Genes (17): ASPG BBX BCR CEP78 D2HGDH ILDR2 MFSD2B NID1 NSL1 NSUN3 NUP210 PTGFRN RAB38 SDHAF2 SYT5 TEX261 VANGL1

Column: mmc3.xlsx-WGCNA-ARF4
Genes (17): AGBL5 AGTPBP1 ARL6 CABIN1 CHGB FMN2 MAEL MTMR14 NXPE4 SGO1 SLC22A15 SPR TATDN3 TBX15 TMEM258 USF3 WDR72

Column: mmc3.xlsx-WGCNA-FLNB
Genes (17): AQP9 ATP1A1 GPD1L GPR161 HMGCS2 HNRNPU LYPLAL1 NCBP1 NLRC4 PCSK2 POLD4 QTRT2 RPUSD3 SMYD5 TBC1D23 TRIM29 TRIOBP

Column: mmc3.xlsx-WGCNA-IFT57
Genes (17): AAMDC BPNT1 CRELD1 DCLK3 FOXA2 FSD1L KIF26B LIPC PHLDA3 POU2F3 PRADC1 RASGRP3 REG4 TMEM184B TRIM45 ZBTB11 ZBTB20

Column: mmc3.xlsx-WGCNA-GPR156
Genes (15): ALKAL2 CCDC174 CCK CCT7 CNIH4 CSRP1 DNA2 GOLGB1 MMP24 MRTFA NAA50 NDUFC2 PLEK RNF115 SPAG17

Column: mmc3.xlsx-WGCNA-HGD
Genes (17): ADI1 ARHGAP25 BRD1 CCAR1 CSPG5 DPH3 GSK3B HSPB2 IGFALS ISY1 LMOD1 NBPF26 POLR3C SLC12A5 SRP9 TP53AIP1 WDR54

Column: mmc3.xlsx-WGCNA-ILDR1
Genes (17): ACSM5 ANKRD34A ATP5MG CDC25A DCDC2C GPR37L1 HK1 KAT2B LRRC58 MXD1 NBPF15 PHACTR3 SBF1 SCNN1A TMCC1 TMEM63A VAMP8

Column: mmc3.xlsx-WGCNA-PDIA5
Genes (17): CELSR3 DNAJB12 DNAJC13 DOK1 FMO5 GTF2E1 IL27 JMJD4 LGR6 MBOAT2 NBPF20 NR1D2 PIK3C2G RNF181 SLC37A4 STMN3 USP11

Column: mmc3.xlsx-WGCNA-SNX4
Genes (17): ANXA11 ARV1 CHD1L CHST4 CPSF3 GORASP1 GPHRA KDM3A KPNA1 KRT7 M1AP PPP1R12B SEZ6L STAG1 TFE3 THYN1 TRAIP

Column: mmc3.xlsx-WGCNA-GATA2
Genes (17): CABP7 CCDC120 CD160 DYRK4 GNPAT KIF20B KRT6A LMAN2L OTUD7B POC1A PRELP TAT TCAIM TRABD2A XRN1 YWHAQ ZNF148

Column: mmc3.xlsx-WGCNA-EFCAB12
Genes (17): ACTR1B ATP2B4 ATR GNLY HELLS HP IL17RB KRT5 NDUFA9 NTPCR NUDT17 ODC1 PIK3R4 PLXNB1 PRICKLE3 SYN3 VPS45

Column: mmc3.xlsx-WGCNA-ATP2C1
Genes (17): C12orf57 CD8A CIART HPR HPS3 INPP4A IP6K2 ITGA10 KRT4 MSL2 NFASC NOL10 PCNX2 PDZRN3 PLXNB3 SULT4A1 WBP1L

Column: mmc3.xlsx-WGCNA-CPNE4
Genes (17): ANXA9 CD8B CNTN2 CNTN3 COA6 DBR1 DHX36 HSD17B2 IKBKG LDHB LHPP PDIA6 PEX11B PRKAR2A SYN1 TRPV4 TSLIG2

Column: mmc3.xlsx-WGCNA-SPSB4
Genes (16): BCDIN3D BET1L COMMD2 FSTL1 GGPS1 MINDY1 MTLN MYCN NBPF10 PCDH8 PHC3 RHEX SERPINF2 SYP WDR6 ZAP70

Column: mmc3.xlsx-WGCNA-SERP1
Genes (15): CAMK1G CD81 CDC42SE1 COX14 DALRD3 FAM228A FH GLTPD2 IL1R2 NBPF12 OLFM4 PIK3CA POLQ RSRC1 ZC3H6

Column: mmc3.xlsx-WGCNA-SSR3
Genes (15): ADCY3 C3orf62 CHCHD5 EAF2 GFM1 IL18RAP KCNH1 KLF5 PFDN5 PRKAB2 RFX5 SLC13A5 SMYD3 TBCCD1 ZNF195

Column: mmc3.xlsx-WGCNA-SEC62
Genes (15): ACP6 ASGR2 BLOC1S1 CCDC93 FLVCR1 IL1B MYNN NAA80 POMC SELENBP1 SLC15A1 SLC15A2 SMPD1 TFB2M UBXN7

Column: mmc3.xlsx-WGCNA-PRKCI
Genes (15): ACP1 ALDH1L1 ASGR1 CNPY2 CXCR4 GPHRB KIF3C PTPN14 RASSF1 RIIAD1 SLC39A2 TMEM177 WEE1 ZNF639 ZNF718

Column: mmc3.xlsx-WGCNA-TBL1XR1
Genes (15): ACTL6A CD82 CHST13 HTT IMP4 KCNK2 KYNU LINGO4 NBPF11 NPRL2 RNASE7 RPS7 SELENOI SHBG WASHC3

Column: mmc3.xlsx-WGCNA-ATP11B
Genes (15): ARHGAP1 ARHGAP15 DCUN1D1 GLP2R GPX2 ITGB1BP1 MZT2A NBPF14 PLB1 PLXNA1 POLR2B PXMP2 SLMAP TGFB2 THEM5

Column: mmc3.xlsx-WGCNA-LIPH
Genes (15): ANKRD17 CKAP5 FRMD4B GTF2F2 IAH1 KLHL24 MBD5 MCM2 NBPF9 NMI NVL RHOV S100A10 VTN WDR43

Column: mmc3.xlsx-WGCNA-ATP13A4
Genes (15): BMP2K EIF4E3 EPC2 LCLAT1 LEFTY2 NBPF19 OPA1 PACSIN3 PIPOX RDH14 SLCO2A1 TCHH TGM5 TNFAIP6 TPT1

Column: mmc3.xlsx-WGCNA-CWH43
Genes (15): ATP13A3 CNOT12 DUOX2 ERMN FMNL2 GK5 MED4 NAGS NT5C1B PRPF3 SHQ1 SLC39A1 STUM TTC27 WDFY3

Column: mmc3.xlsx-WGCNA-MOB1B
Genes (15): ACAP2 AFF1 AQP10 ARNT BAZ2B COMMD6 CYTIP DUOXA2 GCGR KCNG3 KLHL29 OSBPL11 SLC9A9 SNAP47 TMEM109

Column: mmc3.xlsx-WGCNA-NAAA
Genes (15): ACAD9 B4GAT1 CCSER1 DUOXA1 EFNA1 GABPB2 GJC2 LY75 OXER1 PAK2 PLOD2 SESTD1 SF3B6 TTR UCHL3

Column: mmc3.xlsx-WGCNA-SHROOM3
Genes (15): CNDP1 DHRS9 DLG1 DUOX1 EPCAM FAM89A HAUS4 IFT122 MUC1 NAB1 OST4 P2RY1 PELI3 SEMA6C SMARCAD1

Column: mmc3.xlsx-WGCNA-CCNG2
Genes (15): ATRAID C14orf119 CLOCK CNRIP1 CTSF FUT6 GBA1 GLS GRAMD2A LYSMD1 MAP10 PPP2R3A SHOX2 TET2 WIPF1

Column: mmc3.xlsx-WGCNA-ANXA3
Genes (15): ASPRV1 BLTP1 CLEC4G CNPPD1 CORO1B ITGA4 MAP3K21 MPV17 NCK1 POGZ PPAT PPP2R3C RHCG RIT1 TRIM59

Column: mmc3.xlsx-WGCNA-CDS1
Genes (15): AFG2A ANGPTL6 CERKL CERS3 CLEC4F DORIP1 ECT2 GPN1 POLD3 REST RETREG2 RYR2 SLC25A44 THEM4 ZBTB38

Column: mmc3.xlsx-WGCNA-PTPN13
Genes (15): ANGPTL8 ANKRD53 DCK GREM2 KPNA4 MRPL33 MSLN NPC2 S100A1 SLC36A4 SLC40A1 SMAD1 STK16 TSACC YEATS2

Column: mmc3.xlsx-WGCNA-PPM1K
Genes (15): CHTOP DNAJB2 DPY30 ERN2 IGSF9 ISCA2 MAP6D1 MRE11 NMD3 PAIP2B PGLYRP2 PLD5 RAPGEF2 RCHY1 STAT1
